Source: Rummagene, which extracts columns of genes from supplementary tables. Genes are given as human symbols even where the study used another organism, and not in the table's order.

Genes (8): ADAMTS8, DMBT1, DOCK8, PPDPFL, RSPO3, SPINK6, STMN2, TUSC3
Column: 12935_2016_Article_366.nxml--Gene_symbol
Caption: squamous cell carcinoma (r = −0.124, P = 0.048) and lung adenocarcinoma (r = −0.17**6**)  The correlation between HOXA11-AS and de-regulated genes in NSCLC based on TCGARRSPO3ADAMTS8STMN2DMBT1SPINK6TUSC3DOCK8C8orf22

Paper: PMC5133743
